Paper: PMC11579487
Gene lists read by software from the paper's tables and supplementary files (Rummagene). Names were converted to human gene symbols, whatever the organism studied; row order is not kept.

Column: 41698_2024_755_MOESM1_ESM.pdf-12-Antigene
Genes (12): CR2 CD8A CD4 NCAM1 PTPRC CD38 CD27 PECAM1 B3GAT1 CD19 CD24 CD69
